Gene lists read by software from the paper's tables and supplementary files (Rummagene). Names were converted to human gene symbols, whatever the organism studied; row order is not kept.

Genes (9): TCEA1 MGST1 NHP2 RBIS TPD52 YBX1 PRDX6 TUFT1 HMGA1
Column: CPR-9999-e70246-s008.xlsx-Sheet1-Unnamed_1; CPR-59-e70246-s005.xlsx-Sheet1-Unnamed_1

Paper: PMC13325826
